Paper: PMC12670472 (part 3 of 3)
Gene lists read by software from the paper's tables and supplementary files (Rummagene). Names were converted to human gene symbols, whatever the organism studied; row order is not kept.

Column: ANDR-14-210-s012.xlsx-Sheet1-IPA_Upstream_Regulators_Seminoma_area_1_vs_area_2
Genes (2338): IL22, L2HGDH, PRKCE, VCP, SLC30A5, LAMA5, BRD7, CKS1B, NFE2L2, CNOT6L, KLKB1, PRKAG3, PLAGL2, CD163, GJA1, ST6GAL1, INPP5D, ITGA5, HLX, CST3, BOP1, RTKN, ITPR2, FZD8, KDM4A, MUCL1, IFNL4, EGR1, TARDBP, BARX2, EP300, KMT2D, ATIC, SAA1, SPOP, HMGB1, OPRK1, CXCR4, TRPM7, IL10RA, GLI3, NQO1, FOXL1, GATA6, ATF6, TOR1AIP1, PDK4, ITGAV, LRRC8E, S100A8, SMAD1, WWC1, ADAM10, SIN3A, MAPK14, F2R, CUX1, PPARD, HSPA5, MAP2K4, SIRT1, ASIP, F2RL1, SEMA6C, NEIL2, PURA, ERBB4, A2M, IDO1, MYF6, SKI, MITF, SOCS2, PPP3CA, PDGFRB, STAT3, TNFRSF8, SSB, CDH11, CTCF, PRKCZ, GSDMD, FBXW7, DPP4, CALCR, ETS2, PBRM1, POU5F1, TGFA, VEGFC, LPL, BLK, NDP, POR, TNIP1, DRD2, WNT4, TYRO3, SF1, GMNN, FCGR2B, FOLR1, BHLHE41, RNF34, LAPTM5, TCF7L2, IGF2BP3, SFTPA2, KAT2A, TRAPPC1, SGK1, CXCL5, BDKRB1, ANGPT1, SOX4, IRF7, NOX4, SPTLC2, RRAD, IL17F, HIF1AN, EXOSC3, GFPT1, CD81, BTNL2, FBLN5, HFE, TCL1A, ZC3H14, NPPB, KAT6A, PIN1, ABCA7, PIWIL4, ARID2, CSF3R, CCN2, CNIH4, PRMT1, IRF3, CANX, IL13RA2, SFTPD, ROBO3, ABCB4, IL31, WNT5B, PGF, S100P, TCIRG1, CMTM3, ATP6AP2, CBX5, NNMT, XDH, FZD9, APOL1, ELAVL1, BAG1, G6PC3, GON4L, EPO, IL5, LCN2, SOCS3, CTNNB1, TPH1, TNF, MAP2K1, CALR, EFNA1, LACTB, RAPGEF4, TCF4, PLAGL1, MXD4, GDNF, NSD2, ST8SIA1, MAGI1, CNR1, EED, WT1, CUL4A, STK4, C9, IRF5, ACOX1, NOD2, MKNK1, ANG, COL1A1, ARHGAP31, IGFBP2, CD14, AKR1B1, KDM4D, PKNOX2, TRPV4, MFN1, STK17B, UCHL1, MXD3, ORMDL3, ARHGAP5, NAE1, ANO1, DVL3, MAP3K8, FLT3, FOXP1, CAMK2G, MEF2C, ZNF207, PDGFC, NFKBIA, RCN3, RAD51, SLC9A3, LRBA, LIN28A, TGFBR1, FABP3, GPX1, CAPN2, MAFF, GPX8, PHLPP1, SIRT6, CCN1, FADD, ITGA1, TMEM79, ADAM8, EN1, DNAH8, TREX1, PAXIP1, RALGAPA1, TIMP2, PTAFR, MAP3K5, USP22, CDCA2, PSMC5, CDK7, DLX1, SNAI2, SART1, CDK19, KDM1A, LGALS9, COL4A3, PAF1, PIK3C3, RLN2, NPAT, IL2, CASP8, PCM1, SPRY2, EIF2S1, SALL4, LRRK2, UBA1, LMNA, HHEX, TBX21, TRIM21, HSPG2, MEOX1, EGFR, IFI16, PDE3A, TNFAIP3, TNPO3, TNFRSF11B, IZUMO1R, PCYT2, CTSB, SEMA3D, BRAP, DSG2, AKAP8L, IRS2, APLN, WNT5A, ALK, PARP1, ISG15, ZBTB33, TSLP, NME1, CCL2, ATG7, IDH1, EIF2B5, NR5A1, STIM2, PIM3, PTPMT1, RPSA, JAK2, MAZ, MDM4, KLF9, SELENOK, UHRF2, MAPK11, SUZ12, UBA3, SOX1, MAP1S, TNFRSF10D, IFI30, FDX1, CD247, GRB10, NKRF, HYAL1, SIM1, CCN5, MERTK, CNPY3, NPC2, YTHDF1, TASP1, TBX3, SLC4A1, CRKL, FANCC, ZBTB17, TRAP1, GCG, TGM2, CYLD, OPRM1, TRG, KLF6, SLCO1B3, UBD, ARF6, UBR5, SMARCE1, TAF12, FEN1, LAS1L, RETN, CLEC11A, ADIPOQ, SSTR2, IGF2BP1, PANX1, HPSE, ID3, TAF9, MFSD2A, IL33, FGFR3, UBAP1, ALOX5, MAFK, TRIM38, MYOC, PLAT, SIAH1, ADAM12, PDGFRA, C1QA, RBP4, CRBN, DDX25, STK40, HLA-G, SDC1, RPRD1A, FLI1, PAFAH1B1, SLC16A3, RIPK2, VLDLR, IRF9, AK4, LLGL2, TNFSF12, CEBPB, IREB2, YBX1, SERPINE1, CST5, ABCG1, ARHGAP21, IFNA4, IGF2BP2, CDX1, BRCA1, SDC2, TASL, APOA1, TNFRSF13B, HAVCR1, EGR2, HSD17B4, WTAP, NUMBL, AVP, PMP22, HAS2, SUMO3, PAK2, PRKAA1, IL12B, ACE, CERS5, SESN2, HOXC6, KCNK2, S1PR2, KLRD1, TGFB2, RAB7B, PRKG2, GRB2, TLR7, USF2, TNFRSF11A, PTPRC, ITGA9, PLCG2, ACTL6A, PURB, BPNT2, TF, PDCD1, ZMYND10, XRCC6, ANKRD1, CCBE1, TBXT, SLC25A13, XPO1, XRCC5, MYO1B, AGMAT, PRKCB, SBDS, CREB1, DLL4, SDC4, COL1A2, GTF2I, CSF1R, MCRS1, ITGA11, BMI1, ECD, BAP1, EPRS1, SLC13A5, ZMPSTE24, RC3H1, SYNM, TOX, C5AR1, AKT1, IL15, ATAD3A, USP38, CXCL16, EFNB1, DUSP9, TEX11, GNAI2, IFNW1, PRR11, KLF8, SELPLG, HIC1, SKA3, EPHX2, CELA1, CD82, IFNL1, IER3IP1, FAM3B, LIF, VHL, GPS2, TRPS1, ITK, HES1, BCO1, DUSP10, CRIP1, HDAC3, ICAM1, IFNA2, CXADR, HPGDS, MACROH2A1, COL5A1, PFN1, SREBF1, SLC6A1, C3AR1, UPF1, JAG1, CTH, KLF17, SMPD1, KCNJ2, RRM2, HAPLN1, MAFB, NOTCH2, HOXD10, NUPR1, SQSTM1, HDAC2, CLEC4A, KLF15, RBP3, PDCD10, APOM, SP1, CCL3, EFNB3, TRIM55, CDC20, BCL6, COP1, IRF4, ISLR, TRPV1, TRPA1, SP4, NFATC4, CYP4V2, TNFSF10, GATA1, TM4SF5, SYK, RBPJ, CTSE, CYP26B1, BCL2, SULF2, NAB2, HTRA1, IFNA16, THEM6, KCNN4, PML, ETV6, GNE, MSI1, RXRG, BTK, NRG2, GNL3, ARL6IP1, MAP3K1, SAV1, IFNAR2, NFIC, BCL10, FGFR2, UBE2K, TNFRSF10A, SMC1B, CDKN2A, TIFA, HBEGF, PRKCD, JARID2, PNPT1, IGFBP4, AGT, IRGM, IFNA21, SOD3, ADRA1B, NEDD4, IFNL3, ZNF460, FZR1, ADCY5, NEU1, VCAN, CD300LF, IL9R, TP53, NBR1, IL10, TAB1, GPR4, UQCC3, TFEB, LMO2, APOE, SNX1, MXD1, BRPF1, FOXP3, GATA2, BCL11B, EIF2A, SDF4, SLC39A8, JUND, ZXDC, ZNF148, CCL3L3, LEF1, NCOA5, CHADL, TEAD3, IL11, NCOA3, TRERF1, NR4A1, IK, MAPK9, TYROBP, GPR37L1, UBP1, CXCL10, IL6ST, IL3, ZMIZ1, POU2F1, GRK3, GLI2, ITM2B, FGF7, ADAM32, SCUBE1, PDPK1, ZBTB7B, ERG, FH, FGD3, TADA3, TJP1, CNR2, HOXD3, IGFBP7, MEF2D, SLC8A1, NPC1L1, DAB2IP, SENP3, TAFAZZIN, RHO, WBP2, MMP11, CLIC4, SYVN1, NFKB2, F3, ARTN, ENTPD5, ID2, INSL5, PRDM4, PARP14, TAC1, TBX1, NACA, SQLE, PLCG1, EHMT1, PRL, SEMA7A, DEPTOR, SRF, PEAR1, FGF18, CCN3, LDB1, ETV7, CDK5RAP2, ATF4, SPIC, FOXC2, NOS3, RNF5, ELANE, ITGB3, COXFA4, ERVW-1, AP2A2, SLC16A1, NEUROG3, ZNF652, CSF1, IFNA5, BCL3, AEBP1, FGF13, ACVR1C, SIAH2, FGF19, LGALS8, MSTN, PHACTR1, PTEN, B4GALNT1, IL27RA, IL4, INHBB, CCN4, CMTR1, PALMD, ABCA1, CCR2, IRAK1, IFNA8, PTPRR, PRAME, IFNA7, TP73, CHI3L1, ACOD1, NUP98, NOTCH1, MFAP4, GNAS, NOTCH4, ATF6B, DGKA, SUCNR1, CTSK, FZD5, CTLA4, SLA, TRIM2, IL2RA, SPZ1, SLC13A1, PDK1, JAK3, CDH2, RPL13A, NLRC5, ADAMTS12, HIF1A, ITGB8, MAP4K1, CCL18, SMARCC1, CHCHD10, ACKR3, RBCK1, HPGD, HSF1, PRKAA2, METTL16, TINCR, SFTPC, SPI1, SOX17, SOX9, SCARB1, ARID1A, CAMP, FGF21, SIRT3, YWHAB, MYOD1, HNRNPAB, SDHA, TIMP3, PAWR, PAX3, GPBP1, GNA15, HBB, IKBKG, TBX2, RFX5, MBP, UPF2, NKX3-1, IKZF2, FBXO32, PCSK9, ILF3, ARG1, PGR, PTPN3, CREM, SPHK1, SENP1, ODC1, MET, PRKN, PTPN6, CXCL2, AR, ESRRB, IL1A, HSPB8, PTGER4, GABPA, THPO, CTCFL, CLN3, TWF1, SUPT16H, SMC1A, PLA2G2E, PLAAT4, PADI2, HIF3A, PFKFB3, RHOA, MED14, C5, PSMB11, RNASEL, HIVEP1, FGFR1, MASTL, PRKCQ, TGFB1I1, AGTR1, DNAJB4, SIX1, STK17A, FLOT1, STUB1, NXF1, FST, MRGPRX3, PSEN2, NUCKS1, CBFB, CDKN2C, CD44, POLDIP2, NR1H2, FAM117B, THBS1, HSPA4, CHD7, CLEC2A, CPE, PPP1R15A, RNASE1, VCAM1, USP15, STAR, MBD3, SOX2, CHRNA3, NOTCH3, CD86, PIAS2, CNOT6, RPTOR, TLN1, PPIF, DDB1, GPD1, UTP3, CIP2A, STS, IRF1, SLC14A2, SMARCA4, CDKN1A, CREB3, CCAR2, ATRX, DSCAM, UMOD, ACE2, THRA, PCDH11Y, CMA1, BCL11A, CRH, KRAS, ADM, NR4A3, KLF3, YY1, PSMB9, ADGRE2, RXRA, ZAP70, CCDC12, CD79A, APOB, MOG, DDX17, MYL2, SCGB1A1, ELF4, RELA, ATF1, CXCR3, AIF1, TGFB3, TRADD, NR5A2, SOD2, VDR, CGAS, CPXM1, NEU3, SNAI1, MAT2A, OGA, SNX17, SPTBN1, PPARA, BICD2, PADI4, FLT3LG, RBBP5, EPAS1, COLQ, ATXN1, GSDMB, MIB2, NCSTN, CD38, OSCAR, VIP, ASPM, SAMSN1, RFXANK, LAMP2, NTRK1, SMAD2, MPO, EGF, AGER, SMAD5, NFKBIB, PLAUR, POLDIP3, LGALS3, IKZF4, CCND2, NODAL, PDZK1IP1, FDPS, BSG, CLCA2, ACKR1, GNA14, DDIT4, IFNLR1, NCOR1, PIM1, S1PR3, CYB5R4, BTG2, SNCA, IL11RA, IFITM3, HDAC10, CX3CL1, USP12, MEX3A, DCTN4, GNLY, TRIM54, BUD23, COPS5, CTR9, KRT80, ITGAL, BMP2, ESR2, FCGR2A, FSTL3, H1-2, NCOA4, SMAD7, OVOL1, RASSF1, SMOC2, TNFRSF1B, PTP4A1, TTYH1, NKX2-3, RIPK1, RARA, KLF4, MAPK3, CCL20, MNT, P2RY1, RNF31, MYCBP, DCLK1, MAP7D3, GNB1, LY86, CEP131, RNF2, REL, ROCK1, CD99, SLPI, ASCL2, ASCL1, TFAP2C, FKBP8, LAMA4, PREX1, ADAM19, KDM6B, PON1, BMPR2, SERPINB7, CAT, GRN, CCL21, ZNF768, FKBP1A, TAF4B, CDKN1B, PPM1B, HIPK2, S100A4, CELA3B, MSC, IL16, BMX, HMGA1, LAMTOR5, EMP3, APBB1, ERN1, AKIRIN2, HEXIM1, SF3B4, IFNE, VANGL1, ZC3H12A, ATOH8, CIITA, GNAQ, TAF10, NLRP1, TICAM1, APLP2, CDC27, PDCD5, CXCL8, DHX9, PAX5, SP110, STAT4, TRAF6, FGF1, ZC3H11A, TNFRSF18, FBXO44, IRS1, RTN3, FKBP5, BCOR, ILKAP, DIABLO, ORAI1, IL6, SOCS1, LCAT, PTPRJ, NUP62, RGS2, PACS2, ACVRL1, FOXA2, CASP7, TFE3, ZFAT, RSF1, PPP2R5C, CNTF, MMP2, RRM2B, RGS1, NSUN6, MAP2K3, DMD, KLK10, HSPB3, MMP8, H2AX, AIMP2, TFAP2A, PSMG1, BPIFB1, ROR1, RELL1, PPP3R1, BIRC3, STAT6, PKM, NFAT5, MAP3K14, SMAD4, HTT, TRIB3, CDK8, CDK2AP1, SGPP2, HDAC1, DDX24, TET2, AIP, RBM39, PKHD1, DMP1, TRB, PLK1, TRAF3, LTA, LYN, STAT2, CYP1B1, CR2, ABCC1, TCOF1, MYO6, BMPER, LCOR, TCF12, SPRY1, CERS2, TLR2, IRAK3, SERPINE2, PLA2R1, MMP13, MED12, NREP, PLP1, EIF4B, RB1, EGR3, HRG, KRT19, HOXA11, UBE2E2, TNFSF9, DTYMK, MAVS, CYB561A3, KDM7A, CDH5, LEPR, NCF2, ING1, CCL5, LILRB1, COL6A1, USP2, AGK, CAPN3, STIM1, CLPP, FNIP1, ANGPT2, STK26, SLC22A5, COPS8, TFAM, GLIPR2, CR1L, ANXA1, CFTR, TRIM71, DNASE1, ABL2, NCOA2, EIF2AK3, TRA2B, PTGES, PNPLA2, GJA8, SNRPB, SSBP1, NR1H3, DNAJA3, CASQ1, TCF7L1, MEN1, TAL1, VASH2, ADD2, NKX3-2, IL1R1, PRKDC, CHIT1, KDM6A, BMP7, EFNA5, KCNA3, KDM4B, INSR, NBEAL2, N4BP1, GRPR, PTGER2, TAPBP, MB, CYP24A1, PIK3R2, KLHL40, SGPL1, EEF2K, MSRA, SP100, F10, TP63, SH3GL1, ZC3H12C, EIF4E, USP6, DIO3, SPDEF, OGT, MEST, IHH, WWTR1, HCAR1, LHX1, GATA4, MOGAT1, SMC3, HOXA10, SFTPA1, EDNRA, PPP1R14B, ZIC1, OGDH, TET3, CYP2E1, GRK5, NDUFB2, SERPINA1, RC3H2, TMEM106B, PTGER1, RPL39, ECT2, FGF10, RAG2, BRAF, RELB, BDNF, MECP2, IFNG, FOXA1, PXDN, ETS1, IGF2, NLRP3, CEBPD, MMP12, RIGI, TNFSF13B, EPHB4, TRA, LGALS3BP, ZEB2, SYNJ1, NLRP12, TNFSF13, PARPBP, PHF6, KRT17, RYBP, APEX1, SMPD3, CASP4, FOXO4, BACE1, SUPT20H, ITGB1, TFPI2, KL, MYD88, BNIP3L, EPCAM, RPL22, IL36G, SERPINA4, CLDN7, HSD11B2, SREBF2, CYBA, USP19, BDKRB2, SLC35D4, OSBPL8, CXCL12, C3, BLM, LIN28B, CD5, FOXO1, PIKFYVE, KNG1, STX12, ILK, GNMT, ATP6V0C, NEDD8, RAB27B, IFNA10, EHMT2, SORL1, COL2A1, ZDHHC2, IFNA6, FURIN, PRKCI, INHBA, MELK, CASP3, MAX, HEY1, CBX8, SPINT1, GPD1L, MYOCD, RANBP3L, CD80, CASR, MYB, SDHB, FES, DAXX, BECN1, KLF5, KDR, CUEDC2, CLCN5, SETBP1, METTL3, CDH1, H2BC17, IL1RN, ERBB2, XBP1, GCN1, NEUROG1, HAND1, ERN2, IL12A, UFD1, IFIH1, DLK1, HSPB1, CLCN3, BMP10, LRP6, ATG16L1, FSCN1, LILRA2, ATXN2, PNO1, DIO1, TIMP1, CEP120, IGF1, NANOG, SCN1B, NEDD9, F2, ANXA6, NCOR2, HOXA4, PTX3, ELN, CBLC, FSTL1, HMGXB4, P2RX4, POGLUT3, ENG, ANGPTL4, CD47, ESRRA, BCL2L11, LOXL1, MTOR, DPEP1, GPBAR1, TENM1, NEK6, IFNA14, MFSD8, IL7R, CD28, TSHZ3, ZC3HAV1, ADRA1D, TBK1, BRD2, FBXL4, CD69, PLAU, FGF2, MAP3K7, CHD4, KEAP1, CCND1, EBI3, SERPINA6, PLN, ADCYAP1, VIM, RECK, HAVCR2, PKD1, NGEF, ELL2, FEV, SCNN1A, LRP1, PPP3CB, SSPN, MMP14, ADORA2A, TXNIP, HSD17B3, SMARCB1, ZBTB7A, MAP2K6, LIPG, ASH2L, EZH2, CD59, INS, APH1A, FOXM1, NR1I2, CHUK, PLP2, HSPB2, BCR, TNFAIP2, GABPB1, ELMO1, KMT2A, PLG, SHCBP1, SATB1, RNASEH2B, STING1, BLVRA, OR51E1, IPMK, RNF20, BACH2, TYK2, VASP, HDAC6, HSPA9, PDGFB, CD2, LNX2, ESRRG, GSK3A, CD9, PTPN2, DNAJB11, FRS2, TRIM9, TMPO, VTN, RPS6KB1, PEMT, SKIC2, MAFG, AURKA, KDM2B, IL17A, AMER1, TSC22D3, CMTM7, SPHK2, IL13, CCL11, TCF3, SLC5A8, MDM2, IL15RA, ZNF451, PLXND1, CLEC1B, GNL1, POU2F2, ELK1, PTPN11, PRKD1, BANF1, PINK1, OLR1, DCN, ISL1, RBM5, AREG, GLB1, VEGFA, MECOM, LIPA, PLEKHO2, CBX2, ACVR2A, ACSL1, GNRH1, S1PR4, ITGAM, SMARCD3, ARID3A, RXRB, PARP3, ADAMTSL2, SPNS2, ARHGDIG, HOXA9, MATK, LCK, NFATC2, SENP2, CRP, P2RY13, SPARC, TICAM2, GCH1, NPFF, KMT5B, NHERF2, GPR3, HOXA7, ID1, USP39, SOX7, APLNR, NET1, RYK, TXK, IFNA17, GLIS1, PKP2, CDC73, TIA1, SPATA2, ZNF32, STAG3, GSK3B, OCLN, NFATC1, ESR1, GGA3, COMMD1, LETMD1, P4HA2, GBP2, CGA, ATM, FDFT1, CYP2J2, PLA2G6, HSD11B1, TBP, NPPA, RUNX3, EFNA4, HTR2A, CUL4B, SNX6, MPG, MED28, ADAM15, TIMP4, RABGEF1, FGF4, TSPO, TOB1, ZNF106, TEK, NTRK3, MAP2K7, USF1, SHOX, ALDH1A2, PTK7, GSE1, KLF2, SAFB2, DICER1, CD274, TNFSF15, DSPP, PROCR, S1PR1, ANXA7, DSCAML1, TLR4, MAPKAPK2, AIMP1, XIAP, EIF2AK2, DDOST, PTH1R, TNFSF14, ATF3, PRDM16, MALT1, TXNDC5, RASSF5, REN, COMMD7, CAMK4, AHSG, KIT, ZFP36, YTHDF2, PLOD1, POMC, SOX18, P2RY4, BAK1, CEBPA, ULK3, TXN, STAG2, ATP6V0A2, APOC1, HMGN1, KDM8, APPL1, SOD1, HMG20A, SCAP, GRM5, VGLL4, SERPINF1, MGAT3, ZNF281, MIF, BID, EGFL7, NQO2, AK1, USP8, IGFBP5, RNF216, MAPT, MIB1, PTH, LASP1, EFEMP1, SELP, ELF3, CLTC, NR0B2, IRF2BP2, DYSF, IL9, CCNT1, DPPA2, SLC2A3, SEMA4D, INSIG1, MYL3, CNGA3, APOC3, OTUD1, THBS4, FCGR1A, MUC4, SOX3, CHAF1A, MBNL3, BBOX1, DDX3X, DUSP1, NRP1, DHCR24, ACTC1, ARG2, SLC2A4, C7, CSK, CRTC2, PCLAF, AKR1B10, GLUL, PIK3CG, UBE4B, NR1D1, PLK2, ERRFI1, EPHA4, PHLDA1, KCNIP3, CA9, GPR174, ECSIT, QKI, ULK1, BCL2L1, VIPR1, FGF8, DDR1, KIF26B, TRPM2, ADAM17, IL18, NFKB1, LTBP4, ANP32E, ARNT, CNOT7, LATS2, E2F1, HBP1, TMPRSS6, IRAK4, TCIM, LUM, EHF, DES, JUN, MED16, PF4, ERBB3, PRKACA, JADE2, SOX11, AMBRA1, ATXN3, TACC3, IL2RG, ADORA3, NRXN1, EGLN1, NUMB, FOXF1, FAS, NR3C1, GSTO1, SMAD3, PSMD4, ICAM5, HAS1, TAF7, AMBN, VGLL3, NR3C2, CDKN2AIP, SASH1, EFNA3, PAK1, GGA1, APOBEC3B, SMARCA5, NPC1, LOX, MSR1, STAT1, CREBZF, DDB2, ATP2B2, STAT5B, ZIC2, RASSF3, RETNLB, TIRAP, GFI1, GDF2, TRAF2, JUNB, SPON2, EXOC3L1, ECM1, RNASE2, OTUB1, CXCR2, EDEM1, COL4A1, RUBCN, ETV5, TGFB1, FKBP10, RUNX1, BGN, MSLN, SCGB3A2, MTBP, ADAR, LIPE, ATG5, RETREG1, TGFBR3, CALCA, RAD21L1, ALDH2, PIM2, POU2AF1, YWHAG, BACH1, NMU, RTN4, DNMT3B, SOAT1, PIK3R1, CISH, KAT2B, RAG1, SMO, EFEMP2, GAPDH, PBK, BHLHE40, B2M, HTR1E, IFNGR1, KDM3A, PROC, MYRF, NFYB, DBN1, RET, IRF8, SSRP1, NR4A2, USP18, GMFB, AHI1, KRIT1, CYGB, IKZF3, NGF, ADA, TNFSF11, LILRB4, ROCK2, CACNA1C, ATF2, UBE2I, PARK7, SPIB, AGTRAP, CERK, COL6A3, LDHB, ERAP1, AIM2, CBFA2T3, RNF40, DLX3, ACSL4, HRH3, BRD4, YWHAZ, PRKG1, ALOX15, APP, MFGE8, IL7, RALB, NONO, MAPK8, FHL2, NDUFA13, GPAT4, GSN, NLRX1, ZFYVE9, EGLN3, HIBCH, ALKBH5, ACTN4, MAEL, LDB2, GDF11, ZNRF3, PRELP, USP33, PELP1, SH2B3, SHC1, LYL1, GPI, THAP11, CAV1, PARP9, CEACAM1, IFNK, DDX28, MYCN, CCNA2, IL21, MEFV, BIRC5, LGMN, KMT2C, GPR151, CBL, RNF187, NOX1, SRC, HNF4A, S100A9, RHOB, APC, RB1CC1, DCAF1, NOD1, IDH2, NFYA, RAF1, CD36, FRK, FN1, ZFP91, OPA1, HNF1B, PRRX1, IL32, FLCN, FOXK2, DNAJC3, CDC42, MAPK1, WFS1, RND3, HOXA5, TGFBR2, HOXA13, PTBP3, IL37, GLI1, BGLAP, IL20, TTR, CNOT12, FUT8, NACC1, SOX10, RBX1, PTK2, SHH, MS4A1, TGS1, FOS, BAX, TRIM14, IL6R, RPS6KA4, KCNJ10, BMP4, EBF1, TRIM24, CDK4, RYR2, LDHA, FOXC1, ABL1, FBXO42, TXN2, ZNF224, PLCD4, ITGA4, MMP1, SERPINA3, NELFE, NPR1, DNM1, USP1, IL27, IRF6, MMP9, IFNB1, RABL6, RBM14, BCAP31, PPP4C, MZF1, TWIST2, FERMT2, PIEZO1, IL17RA, TFRC, TLR9, CSF3, TWIST1, RASSF7, PSME3, RLIM, HSP90B1, CARM1, RARG, RORC, ITGB2, NOP2, AHR, CLOCK, FOXO3, SFRP1, MAOA, TMBIM6, PAPPA, GLS, TREM2, LRRFIP2, EPS15, PPP2CA, UCP1, FAM3C, LTBR, VSX2, ROR2, STAT5A, SHARPIN, WSB1, DDIT3, TSC1, DAG1, MBD2, CACNA1A, KLF10, ZNF202, DRAP1, REST, PDYN, MAFA, WNT3A, DKK1, PLD1, IGFBP3, CEBPE, TEAD4, KLF1, EBF4, THBS2, CDR2, EPHA2, TNK1, NRAS, SEL1L, CD276, DNMT3A, CD70, GATA3, ZNF740, MOAP1, MRTFB, CD200R1, ALDH3A2, GADD45B, NR1H4, GADD45G, HRAS, PLA2G2D, RGS10, PABPC1, PIK3CD, UPP1, FICD, LGALS1, PDLIM2, DOCK8, HGF, AQP1, IL17B, MYC, LEP, NAALADL2, NOC2L, E2F3, FNDC5, ETV3, EIF5A2, SATB2, COL6A2, BATF, IL1RAP, ZNF507, CD4, ZMYND8, UTS2R, ZC3H13, CD40LG, PTK2B, SP3, CASQ2, SCD, POU4F1, PLK4, DDX5, HDAC4, CAPN6, PLAG1, TERT, PPIA, IGF1R, RUNX2, CYP4A11, LRP1B, OXT, FOXL2, NOS2, APAF1, FTO, CITED2, LOXL2, PDE4B, SGMS1, PRMT7, BAHCC1, IL1B, LDLR, RARB, SP2, NUCLEOLIN, LY96, SAFB, AP2M1, NF1, OSM, CYP27B1, CSTB, GLIS2, MUC16, IL4R, ARNT2, MTA3, CYP19A1, IFNAR1, TAF4, FRMD6, IKBKE, TET1, IL2RB, EZR, IL25, NBAS, MBTD1, IKBKB, ETV4, PSEN1, PRNP, FFAR3, MPZ, PTPRB, CENPN, SALL1, NPM1, FOXF2, AQP11, POSTN, ADORA2B, CD24, JAK1, CREBBP, TNC, BMP6, TCF21, TREM1, MFN2, STX18, ACVR1, STK11, MEOX2, IL19, PTHLH, ATP8A2, ADAM9, ZEB1, AIRE, OVOL2, LAMA2, IL21R, NT5E, GIP, EDN1, CD3E, MLX, GHR, GPER1, RNASEH2A, TNFRSF17, NFKBIE, EIF4EBP1, EPOR, HSP90AA1, TDRD3, HOXA3, CELF1, CSF2, OSMR, PPARGC1A, FLT1, KITLG, LAPTM4B, SAMHD1, RPS6KB2, CTSS, CDK9, ITGB6, PDX1, SIX2, SLC40A1, AP2B1, TRIM58, WNT1, HEMK2, PGLYRP2, FBN1, ZFPM1, SCX, PTGS2, RNF138, PIK3CA, MXI1, NPLOC4, THRB, ZNF710, LRP2, ZBTB10, CTF1, MGA, DSP, ALB, SLC30A7, EIF5A, HECTD2, PRKCA, P2RX7, GCLC, TNFRSF1A, ITGB1BP1, KDM3B, CYBB, NUS1, MED1, IRF2BP1, DEK, ADAMTS9, BAG3, ARRB1, UTRN, MANF, PRDM1, EIF3E, HNRNPK, CFLAR, FGF9, CTSG, NRP2, BARD1, TRIM29, EIF2AK4, RBM3, KHDRBS2, HSPB6, SUMO2, HMOX1, MUC1, EOMES, ARSA, IKZF1, ZBTB16, MKX, BARX1, TLR3, NCF1, AKT2, ATOH1, USE1, NOSTRIN, ELOVL3, FZD4, TRAF3IP2, RFXAP, COL18A1, PRCP, GCM1, ATP2A1, RHOH, CD40, KLF11, MRTFA, SETDB1, TSC2, POLR2M, SLC15A4, RFC4, MTDH, FASLG, PPARG, SLC9A1, HOXC8, SKP2, CLU, ASAH1, HNRNPU, STEAP3, LATS1, KDM5B, SRY, KLK1, INHA, SAR1B, GAS2L3, NAT8, SELENOW, CDK1, TBXA2R, PRDX2, SPP1, NRG1, RRAS2, EEF1A2, GAST, TRIM28, RAC1, YAP1, RAC2, IRF2, KLF7, DLX4, MDK
